Paper: PMC12728996
Gene lists read by software from the paper's tables and supplementary files (Rummagene). Names were converted to human gene symbols, whatever the organism studied; row order is not kept.

Column: 12967_2025_7405_MOESM2_ESM.xlsx-Table_S1_Angiogenesis_related_g-id
Genes (748): AAMP, ABL1, ACAN, ACE, ACE2, ACKR3, ACVRL1, ADAMTS1, ADAMTS9, ADAMTSL1, ADGRA2, ADGRB1, ADGRB2, ADGRB3, ADGRG1, ADGRL4, ADIPOQ, ADM, AFP, AGER, AGGF1, AGT, AGTR1, AGTR2, AHR, AIMP1, AKAP12, AKR1B1, AKT1, AKT2, AKT3, ALB, ALK, ALOX12, ALOX5, AMOT, AMOTL2, ANG, ANGPT1, ANGPT2, ANGPT4, ANGPTL3, ANGPTL4, ANGPTL6, ANGPTL7, ANPEP, ANXA2, ANXA5, APELA, APLN, APLNR, AQP1, AR, ARHGAP24, ARHGAP35, ARNT, AXL, AZU1, BACH1, BAIAP2, BAIAP2L1, BAIAP2L2, BAIAP3, BAX, BCAR1, BCAS3, BCL2, BCL2L1, BDNF, BIRC5, BMP10, BMP2, BMP4, BMP6, BMP7, BMPER, BMPR1A, BMPR2, BMX, BRAF, BRCC3, BSG, CA9, CALCRL, CALR, CAPN6, CASP3, CASP8, CAV1, CBL, CCL2, CCL21, CCL28, CCL3, CCL5, CCM2, CCN1, CCN2, CCN3, CCND1, CCNH, CCR3, CD160, CD248, CD276, CD34, CD36, CD40, CD40LG, CD44, CD47, CDC42, CDH1, CDH13, CDH5, CDK2, CDK5, CDKN1A, CDKN1B, CDKN2A, CDKN3, CEACAM1, CEBPB, CHI3L1, CHRDL1, CIB1, CLEC14A, CLIC4, CMC4, CNMD, COL10A1, COL11A1, COL15A1, COL16A1, COL18A1, COL1A1, COL1A2, COL2A1, COL3A1, COL4A1, COL4A2, COL4A3, COL4A6, COL5A1, COL5A2, COL6A1, COL6A2, COL6A3, COL7A1, COL8A1, COX5A, CPQ, CRBN, CREB1, CREB3L1, CREBBP, CRIPTO, CRP, CSF1, CSF1R, CSF2, CSF3, CSPG4, CTNNB1, CTSB, CTSD, CX3CL1, CX3CR1, CXCL1, CXCL10, CXCL11, CXCL12, CXCL17, CXCL2, CXCL3, CXCL5, CXCL6, CXCL8, CXCL9, CXCR2, CXCR3, CXCR4, CYBB, CYLD, CYP1B1, CYP2C19, CYP2C9, DAB2IP, DAND5, DCN, DDAH1, DDR2, DKK1, DLL1, DLL4, DNMT1, DPP4, DRD2, E2F1, E2F7, E2F8, ECM1, ECSCR, EDIL3, EDN1, EDN2, EDNRA, EDNRB, EFEMP1, EFNA1, EFNB1, EFNB2, EGF, EGFL7, EGFR, EGLN1, EGR1, EIF4E, EIF4EBP1, ELAVL1, ELN, EMC10, EMP2, ENG, ENPP2, EP300, EPAS1, EPHA1, EPHA2, EPHB1, EPHB2, EPHB3, EPHB4, EPO, EPOR, ERBB2, ERG, ESM1, ESR1, ESR2, ETS1, EZH2, F11R, F2, F2R, F2RL1, F3, FAP, FAS, FASLG, FGF1, FGF18, FGF2, FGF4, FGF6, FGF7, FGFBP1, FGFR1, FGFR2, FGFR3, FGFR4, FKBPL, FLT1, FLT3, FLT4, FMNL3, FN1, FOS, FOSL1, FOSL2, FOXM1, FOXO1, FOXO3, FOXP1, FSTL1, FUT1, FZD4, FZD5, GATA2, GATA4, GDF2, GHRL, GIT1, GJA1, GLI3, GLUL, GNE, GPC1, GREM1, GRP, GTF2I, HBEGF, HDAC1, HDAC5, HDAC7, HDAC9, HEY1, HFE, HGF, HIF1A, HIF1AN, HIF3A, HIPK1, HIPK2, HLA-G, HMGA2, HMGB1, HMOX1, HOXA5, HPSE, HRAS, HRG, HSD11B1, HSP90AA1, HSPA5, HSPB6, HSPG2, HTATIP2, HTN1, HTRA1, HYAL1, IBSP, ICAM1, ID1, ID2, ID3, ID4, IFI27, IFNA1, IFNA2, IFNB1, IFNG, IGF1, IGF1R, IGF2, IGFBP2, IGFBP3, IGFBP7, IL10, IL11, IL12A, IL13, IL17A, IL17F, IL18, IL1A, IL1B, IL1RN, IL2, IL24, IL32, IL4, IL6, IL6R, ILK, ING4, INS, INSL6, INSR, IRS1, ISM1, ITGA2, ITGA5, ITGA6, ITGAV, ITGB1, ITGB1BP1, ITGB2, ITGB3, ITGB5, JAG1, JAK1, JAK2, JAM3, JMJD8, JUN, JUNB, JUND, JUP, KCP, KDR, KIT, KITLG, KLF2, KLF4, KLHL20, KLK3, KNG1, KRAS, KRIT1, LAMA4, LAMB1, LEP, LEPR, LGALS1, LGALS3, LGALS9, LIF, LMO2, LOXL2, LRG1, LRP5, MACC1, MAGI1, MAP2K1, MAP2K5, MAP3K3, MAP4K4, MAPK1, MAPK10, MAPK14, MAPK3, MAPK7, MAPK8, MCAM, MCL1, MDK, MDM2, MED28, MEOX2, MET, METAP2, MFGE8, MGAT5, MGMT, MIF, MINAR1, MKI67, MMP1, MMP12, MMP13, MMP14, MMP19, MMP2, MMP3, MMP7, MMP8, MMP9, MMRN2, MPL, MPO, MSN, MST1R, MTA1, MTCP1, MTDH, MTOR, MTSS1, MXRA8, MYC, MYDGF, NAMPT, NAXE, NCBP2AS2, NCKIPSD, NDP, NDRG1, NDRG4, NDST1, NEO1, NES, NF1, NFATC2, NFE2L2, NFKB1, NFKBIA, NGF, NINJ1, NME1, NOS2, NOS3, NOTCH1, NOTCH2, NOTCH3, NOTCH4, NOX1, NOX4, NPY, NR2F2, NR3C1, NR4A1, NRARP, NRAS, NRP1, NRP2, NTN1, NTN4, NTRK1, NUCLEOLIN, NUS1, OR10J5, OSM, OTULIN, PAEP, PAK1, PARP1, PCNA, PDCD10, PDCD6, PDE3B, PDGFA, PDGFB, PDGFC, PDGFD, PDGFRA, PDGFRB, PDPN, PECAM1, PF4, PF4V1, PFKFB3, PGF, PGK1, PGR, PHB1, PIGF, PIK3C2A, PIK3CA, PIK3CB, PIK3CD, PIK3CG, PIK3R1, PIK3R6, PKM, PLAT, PLAU, PLAUR, PLCG1, PLG, PLXDC1, PLXNB1, PLXNC1, PLXND1, POLR1C, PON1, POSTN, PPARA, PPARD, PPARG, PPARGC1A, PPP1R16B, PRKCA, PRKCB, PRKD1, PRKD2, PRL, PROK1, PROK2, PROKR1, PROKR2, PROX1, PRSS23, PTAFR, PTEN, PTGS1, PTGS2, PTHLH, PTK2, PTK2B, PTK7, PTN, PTPN11, PTPN14, PTPRB, PTPRJ, PTTG1, PTX3, PXDN, PXN, QKI, RAC1, RAF1, RAMP2, RAP1A, RAPGEF3, RARRES2, RASA1, RBCK1, RBPJ, RCAN1, RCAN2, RECK, RELA, REN, RET, RGS5, RHOA, RHOJ, RNF213, RNF31, ROBO1, ROBO4, ROCK1, ROCK2, RPS6KB1, RRAS, RSPO3, RTN4, RUNX1, RUNX2, S100A4, S1PR1, S1PR3, SARS1, SCG2, SCG3, SCUBE2, SCUBE3, SDC1, SDC2, SELE, SELP, SEMA3A, SEMA3E, SEMA3F, SEMA4A, SEMA4D, SEMA5A, SEMA6A, SERPINA4, SERPINB5, SERPINC1, SERPINE1, SERPINF1, SETD2, SH2B3, SH2D2A, SHB, SHC1, SHH, SIRT1, SIRT2, SLC2A1, SLC31A1, SLIT2, SLIT3, SMAD1, SMAD2, SMAD3, SMAD4, SMAD5, SMOC2, SOCS3, SOD2, SOX17, SOX18, SP1, SPARC, SPHK1, SPOCD1, SPON1, SPP1, SPRED1, SPRY1, SRC, SRF, SRPX2, SST, STAB1, STAB2, STAT1, STAT3, STAT5A, STAT5B, STK11, SUCNR1, SUFU, SYK, SYNJ2BP, TBXA2R, TEK, TERT, TET2, TFCP2, TGFA, TGFB1, TGFB2, TGFB3, TGFBR1, TGFBR2, TGFBR3, TGIF1, TGM2, THBD, THBS1, THBS2, THBS4, THSD7A, TIE1, TIMP1, TIMP2, TIMP3, TKT, TLN1, TLR2, TM4SF1, TMIGD2, TNC, TNF, TNFRSF11B, TNFRSF12A, TNFRSF1B, TNFSF10, TNFSF11, TNFSF12, TNFSF15, TNMD, TNN, TNNI2, TP53, TP73, TUG1, TUSC2, TWIST1, TXNIP, TYMP, UBC, UBP1, UNC5B, UQCRB, VASH1, VASH2, VAV2, VAV3, VCAM1, VCAN, VCL, VEGFA, VEGFB, VEGFC, VEGFD, VHL, VIM, VTN, VWF, WARS1, WASF2, WLS, WNK1, WNT5A, WT1, XBP1, YAP1, YARS1, YJEFN3, YY1, ZC3H12A, ZEB1

Column: 12967_2025_7405_MOESM2_ESM.xlsx-Table_S1_Angiogenesis_related_g-human_gene_symbol; 12967_2025_7405_MOESM2_ESM.xlsx-Table_S3_ID_conversion-ARDEGs_human_gene_symbol
Genes (739): AAMP, ABL1, ACAN, ACE, ACE2, ACKR3, ACVRL1, ADAMTS1, ADAMTS9, ADAMTSL1, ADGRA2, ADGRB1, ADGRB2, ADGRB3, ADGRG1, ADGRL4, ADIPOQ, ADM, AFP, AGER, AGGF1, AGT, AGTR1, AGTR2, AHR, AIMP1, AKAP12, AKR1B1, AKT1, AKT2, AKT3, ALB, ALK, ALOX12, ALOX5, AMOT, AMOTL2, ANG, ANGPT1, ANGPT2, ANGPT4, ANGPTL3, ANGPTL4, ANGPTL6, ANGPTL7, ANPEP, ANXA2, ANXA5, APLN, APLNR, AQP1, AR, ARHGAP24, ARHGAP35, ARNT, AXL, AZU1, BACH1, BAIAP2, BAIAP2L1, BAIAP2L2, BAIAP3, BAX, BCAR1, BCAS3, BCL2, BCL2L1, BDNF, BIRC5, BMP10, BMP2, BMP4, BMP6, BMP7, BMPER, BMPR1A, BMPR2, BMX, BRAF, BRCC3, BSG, CA9, CALCRL, CALR, CAPN6, CASP3, CASP8, CAV1, CBL, CCL2, CCL21, CCL28, CCL3, CCL5, CCM2, CCN1, CCN2, CCN3, CCND1, CCNH, CCR3, CD160, CD248, CD276, CD34, CD36, CD40, CD40LG, CD44, CD47, CDC42, CDH1, CDH13, CDH5, CDK2, CDK5, CDKN1A, CDKN1B, CDKN2A, CDKN3, CEACAM1, CEBPB, CHI3L1, CHRDL1, CIB1, CLEC14A, CLIC4, CMC4, CNMD, COL10A1, COL11A1, COL15A1, COL16A1, COL18A1, COL1A1, COL1A2, COL2A1, COL3A1, COL4A1, COL4A2, COL4A3, COL4A6, COL5A1, COL5A2, COL6A1, COL6A2, COL6A3, COL7A1, COL8A1, COX5A, CPQ, CRBN, CREB1, CREB3L1, CREBBP, CRP, CSF1, CSF1R, CSF2, CSF3, CSPG4, CTNNB1, CTSB, CTSD, CX3CL1, CX3CR1, CXCL1, CXCL10, CXCL11, CXCL12, CXCL17, CXCL2, CXCL3, CXCL5, CXCL6, CXCL8, CXCL9, CXCR2, CXCR3, CXCR4, CYBB, CYLD, CYP1B1, CYP2C19, CYP2C9, DAB2IP, DAND5, DCN, DDAH1, DDR2, DKK1, DLL1, DLL4, DNMT1, DPP4, DRD2, E2F1, E2F7, E2F8, ECM1, ECSCR, EDIL3, EDN1, EDN2, EDNRA, EDNRB, EFEMP1, EFNA1, EFNB1, EFNB2, EGF, EGFL7, EGFR, EGLN1, EGR1, EIF4E, EIF4EBP1, ELAVL1, EMC10, EMP2, ENG, ENPP2, EP300, EPAS1, EPHA1, EPHA2, EPHB1, EPHB2, EPHB3, EPHB4, EPO, EPOR, ERBB2, ERG, ESM1, ESR1, ESR2, ETS1, EZH2, F11R, F2, F2R, F2RL1, F3, FAP, FAS, FASLG, FGF1, FGF18, FGF2, FGF4, FGF6, FGF7, FGFBP1, FGFR1, FGFR2, FGFR3, FGFR4, FKBPL, FLT1, FLT3, FLT4, FMNL3, FN1, FOS, FOSL1, FOSL2, FOXM1, FOXO1, FOXO3, FOXP1, FSTL1, FUT1, FZD4, FZD5, GATA2, GATA4, GDF2, GHRL, GIT1, GJA1, GLI3, GLUL, GNE, GPC1, GREM1, GRP, GTF2I, HBEGF, HDAC1, HDAC5, HDAC7, HDAC9, HEY1, HFE, HGF, HIF1A, HIF1AN, HIF3A, HIPK1, HIPK2, HLA-G, HMGA2, HMGB1, HMOX1, HOXA5, HPSE, HRAS, HRG, HSD11B1, HSP90AA1, HSPA5, HSPB6, HSPG2, HTATIP2, HTN1, HTRA1, HYAL1, IBSP, ICAM1, ID1, ID2, ID3, ID4, IFI27, IFNA1, IFNA2, IFNB1, IFNG, IGF1, IGF1R, IGF2, IGFBP2, IGFBP3, IGFBP7, IL10, IL11, IL12A, IL13, IL17A, IL17F, IL18, IL1A, IL1B, IL1RN, IL2, IL24, IL32, IL4, IL6, IL6R, ILK, ING4, INS, INSL6, INSR, IRS1, ISM1, ITGA2, ITGA5, ITGA6, ITGAV, ITGB1, ITGB1BP1, ITGB2, ITGB3, ITGB5, JAG1, JAK1, JAK2, JAM3, JMJD8, JUN, JUNB, JUND, JUP, KCP, KDR, KIT, KITLG, KLF2, KLF4, KLHL20, KLK3, KNG1, KRAS, KRIT1, LAMA4, LAMB1, LEP, LEPR, LGALS1, LGALS3, LGALS9, LIF, LMO2, LOXL2, LRG1, LRP5, MACC1, MAGI1, MAP2K1, MAP2K5, MAP3K3, MAP4K4, MAPK1, MAPK10, MAPK14, MAPK3, MAPK7, MAPK8, MCAM, MCL1, MDK, MDM2, MED28, MEOX2, MET, METAP2, MFGE8, MGAT5, MGMT, MIF, MINAR1, MKI67, MMP1, MMP12, MMP13, MMP14, MMP19, MMP2, MMP3, MMP7, MMP8, MMP9, MMRN2, MPL, MPO, MSN, MST1R, MTA1, MTCP1, MTDH, MTOR, MTSS1, MXRA8, MYC, MYDGF, NAMPT, NAXE, NCKIPSD, NDP, NDRG1, NDRG4, NDST1, NEO1, NES, NF1, NFATC2, NFE2L2, NFKB1, NFKBIA, NGF, NINJ1, NME1, NOS2, NOS3, NOTCH1, NOTCH2, NOTCH3, NOTCH4, NOX1, NOX4, NPY, NR2F2, NR3C1, NR4A1, NRARP, NRAS, NRP1, NRP2, NTN1, NTN4, NTRK1, NUCLEOLIN, NUS1, OR10J5, OSM, OTULIN, PAEP, PAK1, PARP1, PCNA, PDCD10, PDCD6, PDE3B, PDGFA, PDGFB, PDGFC, PDGFD, PDGFRA, PDGFRB, PDPN, PECAM1, PF4, PF4V1, PFKFB3, PGF, PGK1, PGR, PIGF, PIK3C2A, PIK3CA, PIK3CB, PIK3CD, PIK3CG, PIK3R1, PIK3R6, PKM, PLAT, PLAU, PLAUR, PLCG1, PLG, PLXDC1, PLXNB1, PLXNC1, PLXND1, POLR1C, PON1, POSTN, PPARA, PPARD, PPARG, PPARGC1A, PPP1R16B, PRKCA, PRKCB, PRKD1, PRKD2, PRL, PROK1, PROK2, PROKR1, PROKR2, PROX1, PRSS23, PTAFR, PTEN, PTGS1, PTGS2, PTHLH, PTK2, PTK2B, PTK7, PTN, PTPN11, PTPN14, PTPRB, PTPRJ, PTTG1, PTX3, PXDN, PXN, QKI, RAC1, RAF1, RAMP2, RAP1A, RAPGEF3, RARRES2, RASA1, RBCK1, RBPJ, RCAN1, RCAN2, RECK, RELA, REN, RET, RGS5, RHOA, RHOJ, RNF213, RNF31, ROBO1, ROBO4, ROCK1, ROCK2, RPS6KB1, RRAS, RSPO3, RTN4, RUNX1, RUNX2, S100A4, S1PR1, S1PR3, SCG2, SCG3, SCUBE2, SCUBE3, SDC1, SDC2, SELE, SELP, SEMA3A, SEMA3E, SEMA3F, SEMA4A, SEMA4D, SEMA5A, SEMA6A, SERPINA4, SERPINB5, SERPINC1, SERPINE1, SERPINF1, SETD2, SH2B3, SH2D2A, SHB, SHC1, SHH, SIRT1, SIRT2, SLC2A1, SLC31A1, SLIT2, SLIT3, SMAD1, SMAD2, SMAD3, SMAD4, SMAD5, SMOC2, SOCS3, SOD2, SOX17, SOX18, SP1, SPARC, SPHK1, SPOCD1, SPON1, SPP1, SPRED1, SPRY1, SRC, SRF, SRPX2, SST, STAB1, STAB2, STAT1, STAT3, STAT5A, STAT5B, STK11, SUCNR1, SUFU, SYK, SYNJ2BP, TBXA2R, TEK, TERT, TET2, TFCP2, TGFA, TGFB1, TGFB2, TGFB3, TGFBR1, TGFBR2, TGFBR3, TGIF1, TGM2, THBD, THBS1, THBS2, THBS4, THSD7A, TIE1, TIMP1, TIMP2, TIMP3, TKT, TLN1, TLR2, TM4SF1, TMIGD2, TNC, TNF, TNFRSF11B, TNFRSF12A, TNFRSF1B, TNFSF10, TNFSF11, TNFSF12, TNFSF15, TNMD, TNN, TNNI2, TP53, TP73, TUSC2, TWIST1, TXNIP, TYMP, UBC, UBP1, UNC5B, UQCRB, VASH1, VASH2, VAV2, VAV3, VCAM1, VCAN, VCL, VEGFA, VEGFB, VEGFC, VEGFD, VHL, VIM, VTN, VWF, WASF2, WLS, WNK1, WNT5A, WT1, XBP1, YAP1, YJEFN3, YY1, ZC3H12A, ZEB1

Column: 12967_2025_7405_MOESM2_ESM.xlsx-TableS2_PCD-related_genes-Akaliptosis
Genes (7): CA9, CHUK, IKBKB, IKBKG, NFKB1, NFKBIA, RELA

Column: 12967_2025_7405_MOESM2_ESM.xlsx-TableS2_PCD-related_genes-Apoptosis
Genes (135): ACTB, ACTG1, AIFM1, AKT1, AKT2, AKT3, APAF1, ATF4, ATM, BAD, BAK1, BAX, BBC3, BCL2, BCL2A1, BCL2L1, BCL2L11, BID, BIRC2, BIRC3, BIRC5, CAPN1, CAPN2, CASP10, CASP12, CASP2, CASP3, CASP6, CASP7, CASP8, CASP9, CFLAR, CHUK, CSF2RB, CTSB, CTSC, CTSD, CTSF, CTSH, CTSK, CTSL, CTSO, CTSS, CTSV, CTSW, CTSZ, CYCS, DAB2IP, DAXX, DDIT3, DFFA, DFFB, DIABLO, EIF2AK3, EIF2S1, ENDOG, ERN1, FADD, FAS, FASLG, FOS, GADD45A, GADD45B, GADD45G, GZMB, HRAS, HRK, HTRA2, IKBKB, IKBKG, IL3, IL3RA, ITPR1, ITPR2, ITPR3, JUN, KRAS, LMNB1, LMNB2, MAP2K1, MAP2K2, MAP3K14, MAP3K5, MAPK1, MAPK10, MAPK3, MAPK8, MAPK9, MCL1, NFKB1, NFKBIA, NGF, NRAS, NTRK1, PARP1, PARP2, PARP3, PARP4, PDPK1, PIDD1, PIK3CA, PIK3CB, PIK3CD, PIK3R1, PIK3R2, PIK3R3, PMAIP1, PRF1, PTPN13, RAF1, RELA, RIPK1, SEPTIN4, SPTA1, SPTAN1, TNF, TNFRSF10A, TNFRSF10B, TNFRSF1A, TNFSF10, TP53, TP53AIP1, TRADD, TRAF1, TRAF2, TUBA1A, TUBA1B, TUBA1C, TUBA3C, TUBA3D, TUBA3E, TUBA4A, TUBA8, TUBAL3, XIAP

Column: 12967_2025_7405_MOESM2_ESM.xlsx-TableS2_PCD-related_genes-Autophagy
Genes (151): AMBRA1, ARL13B, ATG10, ATG101, ATG12, ATG13, ATG14, ATG16L1, ATG3, ATG4A, ATG4B, ATG4C, ATG4D, ATG5, ATG7, ATG9A, ATG9B, ATM, BECN1, CETN1, CFTR, CHMP2A, CHMP2B, CHMP3, CHMP4A, CHMP4B, CHMP4C, CHMP6, CHMP7, CSNK2A1, CSNK2A2, CSNK2B, DYNC1H1, DYNC1I1, DYNC1I2, DYNC1LI1, DYNC1LI2, DYNLL1, DYNLL2, EEF1A1, EPAS1, FUNDC1, GABARAP, GABARAPL1, GABARAPL2, GFAP, HBB, HDAC6, HSF1, HSP90AA1, HSP90AB1, HSPA8, IFT88, LAMP2, LAMTOR1, LAMTOR2, LAMTOR3, LAMTOR4, LAMTOR5, MAP1LC3A, MAP1LC3B, MAP1LC3C, MFN1, MFN2, MLST8, MTERF3, MTMR14, MTMR3, MTOR, MVB12A, MVB12B, NBR1, PARK7, PCNT, PEDS1-UBE2V1, PEX5, PGAM5, PIK3C3, PIK3R4, PINK1, PLIN2, PLIN3, PRKAA1, PRKAA2, PRKAB1, PRKAB2, PRKAG1, PRKAG2, PRKAG3, PRKN, RB1CC1, RHEB, RNF103-CHMP3, RPS27A, RPTOR, RRAGA, RRAGB, RRAGC, RRAGD, SF3B3, SLC38A9, SQSTM1, SRC, TOMM20, TOMM22, TOMM40, TOMM5, TOMM6, TOMM7, TOMM70, TSC1, TSC2, TSG101, TUBA1A, TUBA1B, TUBA1C, TUBA3C, TUBA3D, TUBA3E, TUBA4A, TUBA8, TUBAL3, TUBB1, TUBB2A, TUBB2B, TUBB3, TUBB4A, TUBB4B, TUBB6, TUBB8, UBA52, UBAP1, UBB, UBC, UBE2N, UBE2V1, ULK1, USP30, UVRAG, VCP, VDAC1, VIM, VPS28, VPS37A, VPS37B, VPS37C, VPS37D, WDR45, WDR45B, WIPI1, WIPI2

Column: 12967_2025_7405_MOESM2_ESM.xlsx-TableS2_PCD-related_genes-Cuproptosis
Genes (14): ATP7A, ATP7B, CDKN2A, DLAT, DLD, FDX1, GCSH, GLS, LIAS, LIPT1, MTF1, PDHA1, PDHB, SLC31A1

Column: 12967_2025_7405_MOESM2_ESM.xlsx-TableS2_PCD-related_genes-Entotic_cell_death
Genes (11): ATG5, ATG7, BECN1, CDC42, CDH1, CYBB, MYH14, RHOA, RNF146, RUBCN, UVRAG

Column: 12967_2025_7405_MOESM2_ESM.xlsx-TableS2_PCD-related_genes-Ferroptosis
Genes (64): ACSL1, ACSL3, ACSL4, ACSL5, ACSL6, AIFM2, AKR1C1, AKR1C2, AKR1C3, ALOX15, ATG5, ATG7, BACH1, CBS, CHMP5, CHMP6, CISD1, COQ2, CP, CTH, CYBB, DPP4, FDFT1, FTH1, FTL, FTMT, GCH1, GCLC, GCLM, GPX4, GSS, HMGCR, HMOX1, HSPB1, IREB2, LPCAT3, MAP1LC3A, MAP1LC3B, MAP1LC3C, NCOA4, NOX1, NOX4, PCBP1, PCBP2, PHKG2, POR, PRNP, SAT1, SAT2, SLC11A2, SLC1A5, SLC38A1, SLC39A14, SLC39A8, SLC3A2, SLC40A1, SLC7A11, STEAP3, TF, TFRC, TP53, TXNRD1, VDAC2, VDAC3

Column: 12967_2025_7405_MOESM2_ESM.xlsx-TableS2_PCD-related_genes-Lysosome-dependent_cell_death
Genes (210): ABL1, ABL2, ACP2, AGFG1, AHR, AKT1, ANXA2, APOD, AQP2, ARL8B, ARSA, ATG13, ATG4A, ATG5, ATM, ATP13A2, BACE2, BAG3, BCL2L11, BECN1, C1QL3, C9orf72, CACYBP, CALCOCO2, CAPN1, CBL, CBLB, CBLL1, CD1D, CD274, CD36, CD86, CDK4, CDK6, CFLAR, CHEK1, CLCN7, CLDN5, CSNK1A1, CSNK1E, CTNND1, CTSB, CTSD, CTSK, CTSL, CTSV, CUL1, DACT1, DAPK1, DDR1, EGF, EGFR, EI24, FGFR2, FLT1, FOXO3, FYCO1, GAA, GABARAP, GABARAPL1, GABARAPL2, GABRA1, GBA1, GDF15, GPSM1, GSK3B, HCK, HDAC6, HERC4, HGS, HIF1A, HMGB1, HSP90AA1, HSP90AB1, HSPA5, HSPA8, IAPP, ICAM1, IFNGR1, IGF1R, IKBKB, IL1B, IL1R1, IL6, IL6ST, ILKAP, IRAK1, IRF3, ITGA5, JAK2, KCNB1, KDM7A, LAMP1, LAMP2, LAMTOR5, LGALS8, MAEL, MAP1LC3A, MAP1LC3B, MAP1LC3C, MAP3K7, MAPK14, MARCHF1, MCL1, MCOLN1, MCOLN2, MCOLN3, MID1, MITF, MKRN2, MREG, MSTN, MTOR, NCOA4, NEDD4, NLRP3, NLRP6, NOTCH3, NUMB, OFD1, PARK7, PARP1, PDCD1, PDE1C, PEBP1, PHLPP1, PKLR, PKM, PLEKHM1, PPARG, PPIA, PRKAA1, PROM1, PTGS2, PTPN11, RAB21, RAB5A, RAB7A, RB1CC1, RING1, RIPK1, RIPK3, RNF40, RNF41, ROBO3, ROR2, RPS27A, RPS6KA3, RPTOR, SBF2, SCFD1, SEC22B, SERPINB3, SHC1, SHFL, SIGLEC15, SIRT1, SLC1A5, SLC2A12, SMCR8, SMPD1, SQSTM1, SRC, STING1, STK11, STK4, STUB1, STX5, STX6, TAB2, TAB3, TFEB, TGFBR2, TIFAB, TMEM131L, TNF, TNK2, TP53, TRAF2, TRAF6, TRIM21, TRIM25, TRIM28, TRIM69, TSC1, TSC2, UBB, UBC, UBE2D1, UBE2D2, UBE2D3, UBE2E1, ULK1, ULK2, VAMP7, VAMP8, VCP, VHL, VPS11, VPS13C, VPS16, VPS18, VPS33A, VPS41, VPS4B, VTN, XIAP, XRCC5, YAP1, ZNF592

Column: 12967_2025_7405_MOESM2_ESM.xlsx-TableS2_PCD-related_genes-Necroptosis
Genes (146): AIFM1, ALOX15, ATP5IF1, BAX, BCL2, BID, BIRC2, BIRC3, CAMK2A, CAMK2B, CAMK2D, CAMK2G, CAPN1, CAPN2, CASP1, CASP8, CFLAR, CHMP1A, CHMP1B, CHMP2A, CHMP2B, CHMP3, CHMP4A, CHMP4B, CHMP4C, CHMP5, CHMP6, CHMP7, CYBB, CYLD, DNM1L, EIF2AK2, EIF5B, FADD, FAF1, FAS, FASLG, FTH1, FTL, GLUD1, GLUD2, GLUL, H2AB1, H2AB2, H2AB3, H2AC1, H2AC11, H2AC12, H2AC13, H2AC14, H2AC15, H2AC16, H2AC17, H2AC18, H2AC19, H2AC20, H2AC21, H2AC25, H2AC4, H2AC6, H2AC7, H2AC8, H2AJ, H2AX, H2AZ1, H2AZ2, HMGB1, HSP90AA1, HSP90AB1, IFNB1, IFNG, IFNGR1, IFNGR2, IL1A, IL1B, IL33, IRF9, JAK1, JAK2, JAK3, JMJD7-PLA2G4B, MACROH2A1, MACROH2A2, MAPK10, MAPK8, MAPK9, MLKL, NLRP3, PARP1, PGAM5, PLA2G4A, PLA2G4B, PLA2G4C, PLA2G4D, PLA2G4E, PLA2G4F, PPIA, PPID, PYCARD, PYGB, PYGL, PYGM, RBCK1, RIPK1, RIPK3, RNF103-CHMP3, RNF31, SHARPIN, SLC25A31, SLC25A4, SLC25A5, SLC25A6, SMPD1, SPATA2, SPATA2L, SQSTM1, STAT1, STAT2, STAT3, STAT4, STAT5A, STAT5B, STAT6, TICAM1, TICAM2, TLR3, TLR4, TNF, TNFAIP3, TNFRSF10A, TNFRSF10B, TNFRSF1A, TNFSF10, TRADD, TRAF2, TRAF5, TRPM7, TYK2, USP21, VDAC1, VDAC2, VDAC3, VPS4A, VPS4B, XIAP, ZBP1

Column: 12967_2025_7405_MOESM2_ESM.xlsx-TableS2_PCD-related_genes-Oxciptosis
Genes (20): AIFM1, AIRE, CASP8, CHCHD4, CUL3, FADD, FLNC, IKBKE, KEAP1, OTUD1, PGAM4, PGAM5, RAD23B, RIPK1, RNF31, SHARPIN, TBK1, TMEM165, TNF, TNFRSF1A

Column: 12967_2025_7405_MOESM2_ESM.xlsx-TableS2_PCD-related_genes-Parthatos
Genes (6): ADPRS, AIFM1, HSPA1A, MIF, OGG1, RNF146

Column: 12967_2025_7405_MOESM2_ESM.xlsx-TableS2_PCD-related_genes-Pyroptosis
Genes (27): BAK1, BAX, CASP1, CASP3, CASP4, CASP5, CHMP2A, CHMP2B, CHMP3, CHMP4A, CHMP4B, CHMP4C, CHMP6, CHMP7, CYCS, ELANE, GSDMD, GSDME, GZMB, HMGB1, IL18, IL1A, IL1B, IRF1, IRF2, TP53, TP63
